Gene lists read by software from the paper's tables and supplementary files (Rummagene). Names were converted to human gene symbols, whatever the organism studied; row order is not kept.

Genes (5): JAG2, TRPV1, ANO3, KLHL29, PACSIN1
Column: 12859_2021_Article_3959.nxml--Gene
Caption: SNPs that are associated with both SUD and AD, which is reported in Table **1**  The SNPs that the CMM method identifies from both the SUD and the AD data setsANO3KLHL29PACSIN1TRPV1JAG2

Paper: PMC7866684
